Paper: PMC9727087
Gene lists read by software from the paper's tables and supplementary files (Rummagene). Names were converted to human gene symbols, whatever the organism studied; row order is not kept.

Column: Table1.XLSX-Sheet1-Table_S1_Twelve_genes_included_in_the_prognostic_model
Caption: Click here for additional data file
Genes (12): APOBEC3F, BAHD1, BRD9, GADD45B, JDP2, MAPKAPK3, NEK9, PHF1, PHF2, PPARGC1A, PYGO2, SMARCD3
